Paper: PMC7164281
Gene lists read by software from the paper's tables and supplementary files (Rummagene). Names were converted to human gene symbols, whatever the organism studied; row order is not kept.

Column: 13046_2020_Article_1570.nxml--Target_mRNA
Caption: inflammatory response, and metabolic reprogramming. Phenomenon was shown in melanoma where highly expressed exosomal miR-**1**  Exosomal miRNAs involved in tumor microenvironmentsSPHK1FBXW7CSRP2PIK3CASOCS1PTENB4GALT3DNMT1CDKN1B, ING5TSGA10SAMD4, STAT6KLF2KLF4PHD1, PHD2, ZO-1MYC, OCT4LPIN1MDKRFXAPTLR4, TNF-α, IL-12IL-10, IL-6LIPAMRC1SOCS3RORA
Genes (18): B4GALT3 CSRP2 DNMT1 FBXW7 KLF2 KLF4 LIPA LPIN1 MDK MRC1 PIK3CA PTEN RFXAP RORA SOCS1 SOCS3 SPHK1 TSGA10
